Paper: PMC6361928
Gene lists read by software from the paper's tables and supplementary files (Rummagene). Names were converted to human gene symbols, whatever the organism studied; row order is not kept.

Column: 41398_2018_360_MOESM2_ESM.xls-T5_PrioritizedGenes-Unnamed_1
Caption: brief life events questionnaire based on the 12-item list of threatening experiences39,63,64 (Supplementary Table **1a**)  Supplementary Tables
Genes (74): AGBL1, COL13A1, MSL2, TRAPPC3L, FAM177B, BPHL, DSE, PCCB, TMEM42, CREB1, MTNR1B, MTAP, TENM4, STAG1, PHF2, GLG1, MDGA2, PURA, FRK, PPP2R3A, PIEZO2, STK24, RGS6, GNGT1, BROX, RALYL, FRMD4A, TGM4, ZNF197, ZNF35, LHX8, LIN7A, SNCAIP, ZNF445, FAM120A, KIAA1958, COL10A1, KALRN, ANKK1, FAM171A1, CSMD2, SDR16C5, CTTNBP2, HSDL2, KIF15, ZNF852, KCNQ1, IGIP, TUBB2A, SLC44A5, IMMP2L, NT5DC1, TTC12, PCLO, RIPK1, TP63, ZKSCAN7, CALHM5, TCAIM, KHDRBS2, DRD2, FAM120AOS, KCNT2, ZNF660, ZNF502, ACSS3, LTBP1, AIDA, KLF7, MIA3, MAML3, DCC, FARP1, CALHM4

Column: 41398_2018_360_MOESM2_ESM.xls-T5_PrioritizedGenes-Unnamed_9
Caption: brief life events questionnaire based on the 12-item list of threatening experiences39,63,64 (Supplementary Table **1a**)  Supplementary Tables
Genes (75): FRMD4A, LIN7A, CALHM5, IMMP2L, CTTNBP2, BPHL, FAM120AOS, TUBB2A, TENM4, ZNF852, MIA3, KIF15, ACSS3, PCLO, KHDRBS2, KALRN, STK24, ANKK1, DSE, SNCAIP, DCC, COL13A1, KIAA1958, GLG1, DRD2, MAML3, FRK, TP63, PPP2R3A, FAM171A1, ZKSCAN7, FAM120A, STAG1, AGBL1, TTC12, ZNF197, GNGT1, ZNF502, CREB1, TGM4, SDR16C5, MTAP, LTBP1, TCAIM, RALYL, KLF7, MSL2, IGIP, PCCB, RGS6, LHX8, CSMD2, MDGA2, RIPK1, FNDC3A, FARP1, COL10A1, PURA, KCNT2, BROX, CALHM4, PIEZO2, ZNF445, ZNF660, TMEM42, AIDA, PHF2, SLC44A5, FAM177B, TRAPPC3L, ZNF35, HSDL2, KCNQ1, MTNR1B, NT5DC1

Column: 41398_2018_360_MOESM2_ESM.xls-T8_Top_GS_TSLE_GWEIS-Unnamed_9
Caption: brief life events questionnaire based on the 12-item list of threatening experiences39,63,64 (Supplementary Table **1a**)  Supplementary Tables
Genes (9): ZCCHC2, DSE, RALYL, FAM177B, SDR16C5, RIPK1, AIDA, KALRN, BROX
